Paper: PMC6039760
Source: Rummagene, which extracts columns of genes from supplementary tables. Genes are given as human symbols even where the study used another organism, and not in the table's order.

Column: fgene-09-00237.nxml--Gene_name
Caption: When comparing the top 20 SNPs from each of the three methods (Table **1**)  The list of top 20 ranking SNPs from Random Forests (RF), Gradient Boosting Machine (GBM) and Extreme Boosting Method (XgBoost)BMPERTMEM157PAPOLAGATA3DLG2LAMP2SNRPB2GPR141CDH19COL27A1LOC787276DrosophilaCACNA2D1MGC127919PRKAR2BLOC788801LOC782360EEPD1ASB8Gene namePCDH7LOC529535GAB1TRERF1SDC1RABEP1SUSD3PCMTD1ECOPSOX6HERC1SLC8A1TERF2IPKIF13BGDE1FAM122BUQCRFS1KDELC1AQP2TMEM189ATP13A4LOC540675ORAI1LOC539625ACTL8AK2LOC785633PLOD3SYT10
Genes (39): ACTL8, AK2, AQP2, ASB8, ATP13A4, BMPER, CACNA2D1, CDH19, COL27A1, DLG2, EEPD1, FAM174A, GAB1, GATA3, GDE1, GPR141, HERC1, KIF13B, LAMP2, ORAI1, PABIR2, PAPOLA, PCDH7, PCMTD1, PEDS1, PLOD3, POGLUT2, PRKAR2B, RABEP1, SDC1, SLC8A1, SNRPB2, SOX6, SUSD3, SYT10, TERF2IP, TRERF1, UQCRFS1, VOPP1
